Paper: PMC10858970
Gene lists read by software from the paper's tables and supplementary files (Rummagene). Names were converted to human gene symbols, whatever the organism studied; row order is not kept.

Column: 41419_2023_6362_MOESM1_ESM.pdf-1-Unnamed_0
Genes (10): IL13, GPR68, KDM6B, CFLAR, PARK7, DOCK10, SLAMF1, GPR171, ARRB2, RAPGEF1
